Source: Rummagene, which extracts columns of genes from supplementary tables. Genes are given as human symbols even where the study used another organism, and not in the table's order.

Genes (680): ABCA5, ABHD14B, ABHD17A, ADCK2, ADCY7, ADGRL1, ADPRS, AFF2, AGFG2, AGPAT2, AGR2, AHCYL2, AIDA, AKR1C3, ALDH1L1, ALPK2, AMH, ANKRD2, ANKRD30B, ANKRD34B, ANKRD54, ANLN, ANO4, AP5B1, APBB1IP, APRT, ARB2A, ARF5, ARHGAP11A, ARHGAP27, ARHGAP31, ARHGAP40, ARHGEF19, ARHGEF39, ARL17A, ARL2BP, ASPH, ATG101, ATOH8, ATP1B1, ATP5F1B, ATP6V1E1, ATP6V1G2, ATXN7L3, AURKA, B3GAT3, B4GALT2, B4GALT5, BACH2, BAIAP2L2, BAP1, BCKDK, BDP1, BHLHE40, BIRC5, BLID, BLOC1S4, BOD1, BORA, BRAT1, BRCA2, BRD3OS, BRME1, BSPRY, BTF3, BTLA, BUB1, BUB1B, C17orf58, C1orf115, C21orf58, C5orf24, C6orf163, C9orf153, C9orf40, CACNB3, CAMSAP3, CBARP, CCDC13, CCDC180, CCDC22, CCDC59, CCNA2, CCNB1, CCNB2, CCND3, CD101, CD59, CD81, CD83, CD96, CD99, CDAN1, CDC20, CDC25C, CDC42BPA, CDCA3, CDCA5, CDH3, CDIPT, CDK1, CDK6, CDKN2C, CEACAM19, CENPA, CENPE, CENPF, CEP128, CEP162, CEP295NL, CEP85L, CERK, CERS1, CERT1, CES4A, CFAP210, CFAP53, CFAP54, CFAP57, CHPF, CHST3, CIP2A, CIRSR, CKAP2L, CKAP5, CKB, CKS2, CLDN16, CLMP, CMYA5, CNBP, CNDP2, CNOT9, CNTD1, COL28A1, COPE, COQ2, CORO2A, COXFA4, CRCP, CREB1, CREG2, CRIP2, CUEDC1, DBI, DCAF12L2, DCAF15, DCTD, DCTPP1, DDB2, DDIT4, DDX39A, DEF8, DEPDC1, DEPDC1B, DGKQ, DHRS7B, DIS3, DISC1, DLK2, DMBX1, DNAJC2, DNAJC5, DNER, DOHH, DPYSL5, DRD4, DST, DUSP28, DUSP4, DVL1, DYNC2I2, E2F5, ECHS1, ECT2, EEA1, EEIG1, EFCAB6, EGFL7, EHF, EID2, EIF3J, EIF4B, ELOA, ENDOG, ENTPD2, ENTREP2, ENTREP3, EPG5, EPHA7, EPOR, ESCO2, ESPN, ESPNL, ETHE1, EXTL3, FAAP24, FAM171A2, FAM47E-STBD1, FAT3, FBLN1, FBXL15, FBXO43, FBXW5, FHIP1B, FIGN, FILIP1, FILIP1L, FKBP11, FKBP1A, FLNC, FLRT2, FLYWCH1, FMNL1, FSCB, FSD2, FSIP1, FTCDNL1, FUZ, FXN, FXYD6, FZD9, GALNT15, GALNT16, GAREM2, GATD1, GATD3, GCC2, GCLM, GCM1, GDF1, GEMIN7, GIPC1, GIT1, GMEB2, GNAL, GNGT2, GOLGA2, GON7, GORASP1, GPAA1, GPC6, GPM6A, GPR157, GPR87, GPS1, GPSM2, GRK2, GSTM3, GTSE1, H1-10, H1-4, H1-5, H2AC17, H2AC25, H2AC4, H2AC8, H2BC11, H2BC17, H2BC18, H2BC26, H2BC5, H3-3B, H3C10, H3C14, H3C4, H4C15, HAGHL, HBEGF, HCN2, HDHD3, HIF3A, HMMR, HOMER3, HOXA3, HPS6, HR, HROB, HSPBP1, ICAM5, ID1, ID3, IDH2, IER5L, IFNA5, IFNE, IFT56, IGFLR1, IKZF4, IL20RB, IMP3, IMPDH2, INAVA, INTS5, IP6K1, IQGAP3, IRX3, ITIH4, ITPA, JAG2, JOSD1, JPT2, KCND3, KCNN3, KCNN4, KCTD18, KCTD5, KHDC1, KIAA0825, KIF15, KIF20B, KIF22, KIF23, KIF24, KIF2C, KIF4A, KLF10, KLF11, KLF13, KLHDC8B, KRT7, KTN1, KYAT1, LAMA4, LANCL3, LBH, LCMT2, LEPROTL1, LFNG, LGALS1, LHX6, LIN9, LLGL1, LMNA, LMTK1, LMTK3, LOC102724159, LOC102724428, LPCAT1, LRP1B, LRR1, LRRC66, LRRC8E, LSMEM2, LURAP1L, LY6E, LYAR, MAD2L1, MAP6D1, MAPK1, MATN3, MCIDAS, MCRS1, MED22, METRN, MGAT5B, MGST1, MIEF2, MIF, MIIP, MITF, MLX, MMAA, MMP15, MMP21, MOGS, MROH2A, MRPL10, MRPL34, MRPL49, MRPS6, MSTN, MTCH1, MTERF1, MTFR2, MTMR10, MTURN, MUC16, MUC20, MUS81, MYD88, NABP1, NABP2, NAV3, NAXD, NCAPG, NCAPG2, NCKIPSD, NDC80, NDE1, NEIL3, NEK2, NELFB, NIPAL2, NMU, NOA1, NOXA1, NPHP4, NPR3, NR2E1, NRIP3, NT5M, NUDT1, NUDT18, NUF2, NUMB, NUPR1, NUSAP1, OIP5, OLFML2A, OPRD1, OPTN, OR2L5, ORAI3, OTOGL, OVCA2, P2RY11, PACSIN1, PALLD, PARD3B, PARP10, PARP16, PARPBP, PBK, PCCB, PCDHA6, PCDHGC4, PCLAF, PCNX3, PDP1, PELP1, PERM1, PEX11G, PEX19, PEX39, PGAM1, PGAM5, PGAP6, PGP, PIDD1, PIF1, PIGB, PIMREG, PITX1, PLCB3, PLCD3, PLEKHB2, PLEKHG4, PLOD1, PLPP2, PLXND1, POC1A, POLE, POLQ, POU5F2, PPM1J, PPOX, PPP1R3C, PRDM2, PRKCZ, PRKD2, PRR11, PSG1, PSG2, PSG5, PSMB3, PSRC1, PTBP1, PTTG1, PUSL1, PWP2, PYCR1, PYURF, RAB11FIP5, RAB40AL, RAB43, RAB5IF, RACGAP1, RAD51AP1, RANGRF, RARG, RASA4B, RASSF1, RBBP7, RCCD1, RCE1, RDM1, RECQL4, REP15, RET, REXO5, RGPD8, RGS14, RNF122, RNF145, RNF146, RNF166, RNF26, RNF6, RNPEP, RNPEPL1, RPL11, RPL14, RPL29, RPS15, RPS2, RPS6KA1, RPUSD1, RRM1, RTBDN, RUMY1, RUMY4, RUNX1, RUSC1, S100A6, S1PR2, SACK1D, SACK1G, SAMD11, SAMD4A, SAMD4B, SCAND1, SCARF2, SCHIP1, SCN11A, SCOC, SDC1, SDHAF1, SDHD, SEMA4B, SGCE, SGO1, SH2D3A, SH3BP5L, SHANK3, SHC3, SHCBP1, SHISA8, SHTN1, SIGIRR, SIK1, SIPA1, SIRT6, SIX5, SKA1, SKA3, SLC10A3, SLC14A2, SLC20A1, SLC24A4, SLC25A18, SLC25A20, SLC25A25, SLC25A28, SLC25A29, SLC25A42, SLC26A8, SLC33A2, SLC38A4, SLC39A3, SLC67A1, SLC75A1, SMARCAL1, SMOX, SNRPB, SNX10, SNX17, SNX24, SORBS3, SPACA6, SPAG5, SPC25, SRC, SREBF1, SSX2B, ST8SIA5, STIMATE-MUSTN1, SUFU, SUGT1, SUN2, SUOX, SUV39H1, SYNGR1, SYNGR3, SYT2, TANK, TAOK2, TAS2R10, TAS2R13, TAS2R4, TBC1D10B, TBC1D2, TBL1XR1, TCTA, TEKT3, TERT, TGM2, THBD, TICAM1, TICRR, TIGD5, TIMM29, TIPE1, TIPE3, TK1, TMCC3, TMEM182, TMEM198, TMEM259, TMEM39B, TMOD4, TMPO, TNFRSF12A, TNFSF15, TNS1, TOR4A, TOX, TP53I13, TPM4, TPRA1, TRAF7, TRAIP, TRAPPC3, TRIB3, TRIM28, TRIM47, TRIP11, TRIP13, TROAP, TRPV3, TSPAN17, TSPO, TSSC4, TSSK3, TSSK6, TTPA, TUBA1C, TVP23B, TXNDC2, UBALD2, UBE2S, UBL7, UBQLN3, UBQLN4, UGCG, UNC45A, UNC5A, UPF1, UPK3BL1, UQCRC1, VAV3, VMO1, VOPP1, WDR49, WDR54, WDR90, WSCD1, XKR5, YIF1B, YPEL1, YRDC, YWHAQ, ZBTB7C, ZDHHC24, ZFHX4, ZMAT1, ZNF195, ZNF213, ZNF219, ZNF286A, ZNF37A, ZNF407, ZNF431, ZNF480, ZNF493, ZNF610, ZNF672, ZNF696, ZNF782, ZNF845
Column: Supplementary_Data2.xlsx-Sup_Table_Ⅱ-Table_SII_Analysis_of_correlated_expression_of_mRNAs_and_LncRNAs
Caption: node degree=83; up-MMDELs, were upregulated and positively correlated with GTSE1 expression (Table SI and **SII**)  Analysis of correlated expression of mRNAs and LncRNAs

Genes (686): ABCA5, ABHD14B, ABHD17A, ADCK2, ADCY7, ADGRL1, ADPRS, AFF2, AGFG2, AGPAT2, AGR2, AHCYL2, AIDA, AKR1C3, ALDH1L1, ALPK2, AMH, ANKRD2, ANKRD30B, ANKRD34B, ANKRD54, ANLN, ANO4, AP5B1, APBB1IP, APRT, ARB2A, ARF5, ARHGAP11A, ARHGAP27, ARHGAP31, ARHGAP40, ARHGEF19, ARHGEF39, ARL17A, ARL2BP, ASPH, ATG101, ATOH8, ATP1B1, ATP5F1B, ATP6V1E1, ATP6V1G2, ATXN7L3, AURKA, B3GAT3, B4GALT2, B4GALT5, BACH2, BAIAP2L2, BAP1, BCKDK, BDP1, BHLHE40, BIRC5, BLID, BLOC1S4, BOD1, BORA, BRAT1, BRCA2, BRD3OS, BRME1, BSPRY, BTF3, BTLA, BUB1, BUB1B, C17orf58, C1orf115, C21orf58, C5orf24, C6orf163, C9orf153, C9orf40, CACNB3, CAMSAP3, CBARP, CCDC13, CCDC180, CCDC22, CCDC59, CCNA2, CCNB1, CCNB2, CCND3, CD101, CD59, CD81, CD83, CD96, CD99, CDAN1, CDC20, CDC25C, CDC42BPA, CDCA3, CDCA5, CDH3, CDIPT, CDK1, CDK6, CDKN2C, CEACAM19, CENPA, CENPE, CENPF, CEP128, CEP162, CEP295NL, CEP85L, CERK, CERS1, CERT1, CES4A, CFAP210, CFAP53, CFAP54, CFAP57, CHPF, CHST3, CIP2A, CIRSR, CKAP2L, CKAP5, CKB, CKS2, CLDN16, CLMP, CMYA5, CNBP, CNDP2, CNOT9, CNTD1, COL28A1, COPE, COQ2, CORO2A, COXFA4, CRCP, CREB1, CREG2, CRIP2, CUEDC1, DBI, DCAF12L2, DCAF15, DCTD, DCTPP1, DDB2, DDIT4, DDX39A, DEF8, DEPDC1, DEPDC1B, DGKQ, DHRS7B, DIS3, DISC1, DLK2, DMBX1, DNAJC2, DNAJC5, DNER, DOHH, DPYSL5, DRD4, DST, DUSP28, DUSP4, DVL1, DYNC2I2, E2F5, ECHS1, ECT2, EEA1, EEIG1, EFCAB6, EGFL7, EHF, EID2, EIF3J, EIF4B, ELOA, ENDOG, ENTPD2, ENTREP2, ENTREP3, EPG5, EPHA7, EPOR, ESCO2, ESPN, ESPNL, ETHE1, EXTL3, FAAP24, FAM171A2, FAM47E-STBD1, FAT3, FBLN1, FBXL15, FBXO43, FBXW5, FHIP1B, FIGN, FILIP1, FILIP1L, FKBP11, FKBP1A, FLNC, FLRT2, FLYWCH1, FMNL1, FSCB, FSD2, FSIP1, FTCDNL1, FUZ, FXN, FXYD6, FZD9, GALNT15, GALNT16, GAREM2, GATD1, GATD3, GCC2, GCLM, GCM1, GDF1, GEMIN7, GIPC1, GIT1, GMEB2, GNAL, GNGT2, GOLGA2, GON7, GORASP1, GPAA1, GPC6, GPM6A, GPR157, GPR87, GPS1, GPSM2, GRK2, GSTM3, GTSE1, H1-10, H1-4, H1-5, H2AC17, H2AC18, H2AC19, H2AC25, H2AC4, H2AC8, H2BC11, H2BC17, H2BC18, H2BC26, H2BC5, H3-3B, H3C10, H3C14, H3C4, H4C15, HAGHL, HBEGF, HCN2, HDHD3, HIF3A, HMMR, HOMER3, HOXA3, HPS6, HR, HROB, HSPBP1, ICAM5, ID1, ID3, IDH2, IER5L, IFNA5, IFNE, IFT56, IGFLR1, IKZF4, IL20RB, IMP3, IMPDH2, INAVA, INTS5, IP6K1, IQGAP3, IRX3, ITIH4, ITPA, JAG2, JOSD1, KCND3, KCNN3, KCNN4, KCTD18, KCTD5, KHDC1, KIAA0825, KIF15, KIF20B, KIF22, KIF23, KIF24, KIF2C, KIF4A, KLF10, KLF11, KLF13, KLHDC8B, KRT7, KTN1, KYAT1, LAMA4, LANCL3, LBH, LCMT2, LEPROTL1, LFNG, LGALS1, LHX6, LIN9, LLGL1, LMNA, LMTK1, LMTK3, LPCAT1, LRP1B, LRR1, LRRC66, LRRC8E, LSMEM2, LURAP1L, LY6E, LYAR, MAD2L1, MAP6D1, MAPK1, MATN3, MCIDAS, MCRS1, MED22, METRN, MGAT5B, MGST1, MIEF2, MIF, MIIP, MITF, MLX, MMAA, MMP15, MMP21, MOGS, MROH2A, MRPL10, MRPL34, MRPL49, MRPS6, MSTN, MT-ATP8, MT-CYB, MT-ND2, MT-ND3, MT-ND4L, MTCH1, MTERF1, MTFR2, MTMR10, MTURN, MUC16, MUC20, MUS81, MYD88, NABP1, NABP2, NAV3, NAXD, NBL1, NCAPG, NCAPG2, NCKIPSD, NDC80, NDE1, NEIL3, NEK2, NELFB, NIPAL2, NMU, NOA1, NOXA1, NPHP4, NPR3, NR2E1, NRIP3, NT5M, NUDT1, NUDT18, NUF2, NUMB, NUPR1, NUSAP1, OIP5, OLFML2A, OPRD1, OPTN, OR2L5, ORAI3, OTOGL, OVCA2, P2RY11, PACSIN1, PALLD, PARD3B, PARP10, PARP16, PARPBP, PBK, PCCB, PCDHA6, PCDHGC4, PCLAF, PCNX3, PDP1, PELP1, PERM1, PEX11G, PEX19, PEX39, PGAM1, PGAM5, PGAP6, PGP, PIDD1, PIF1, PIGB, PIMREG, PITX1, PLCB3, PLCD3, PLEKHB2, PLEKHG4, PLOD1, PLPP2, PLXND1, POC1A, POLE, POLQ, POU5F2, PPM1J, PPOX, PPP1R3C, PRDM2, PRKCZ, PRKD2, PRR11, PSG1, PSG2, PSG5, PSMB3, PSRC1, PTBP1, PTTG1, PUSL1, PWP2, PYCR1, PYURF, RAB11FIP5, RAB40AL, RAB43, RAB5IF, RACGAP1, RAD51AP1, RANGRF, RARG, RASA4B, RASSF1, RBBP7, RCCD1, RCE1, RDM1, RECQL4, REP15, RET, RGPD8, RGS14, RNF122, RNF145, RNF146, RNF166, RNF26, RNF6, RNPEP, RNPEPL1, RPL11, RPL14, RPL29, RPS15, RPS2, RPS6KA1, RPUSD1, RRM1, RTBDN, RUMY1, RUMY4, RUNX1, RUSC1, S100A6, S1PR2, SACK1D, SACK1G, SAMD11, SAMD4A, SAMD4B, SCAND1, SCARF2, SCHIP1, SCN11A, SCOC, SDC1, SDHAF1, SDHD, SEMA4B, SGCE, SGO1, SH2D3A, SH3BP5L, SHANK3, SHC3, SHCBP1, SHISA8, SHTN1, SIGIRR, SIK1, SIPA1, SIRT6, SIX5, SKA1, SKA3, SLC10A3, SLC14A2, SLC20A1, SLC24A4, SLC25A18, SLC25A20, SLC25A25, SLC25A28, SLC25A29, SLC25A42, SLC26A8, SLC33A2, SLC38A4, SLC39A3, SLC67A1, SLC75A1, SMARCAL1, SMOX, SNRPB, SNX10, SNX17, SNX24, SORBS3, SPACA6, SPAG5, SPC25, SRC, SREBF1, SSX2B, ST8SIA5, STIMATE-MUSTN1, SUFU, SUGT1, SUN2, SUOX, SUV39H1, SYNGR1, SYNGR3, SYT2, TANK, TAOK2, TAS2R10, TAS2R13, TAS2R14, TAS2R4, TBC1D10B, TBC1D2, TBL1XR1, TCTA, TEKT3, TERT, TGM2, THBD, TICAM1, TICRR, TIGD5, TIMM29, TIPE1, TIPE3, TK1, TMCC3, TMEM182, TMEM198, TMEM259, TMEM39B, TMOD4, TMPO, TNFRSF12A, TNFSF15, TNS1, TOR4A, TOX, TP53I13, TPM4, TPRA1, TRAF7, TRAIP, TRAPPC3, TRIB3, TRIM28, TRIM47, TRIP11, TRIP13, TROAP, TRPV3, TSPAN17, TSPO, TSSC4, TSSK3, TSSK6, TTPA, TUBA1C, TVP23B, TXNDC2, UBALD2, UBE2S, UBL7, UBQLN3, UBQLN4, UGCG, UNC45A, UNC5A, UPF1, UPK3BL1, UQCRC1, VAV3, VMO1, VOPP1, WDR49, WDR54, WDR90, WSCD1, XKR5, YIF1B, YPEL1, YRDC, YWHAQ, ZBTB7C, ZDHHC24, ZFHX4, ZMAT1, ZNF117, ZNF195, ZNF213, ZNF219, ZNF286A, ZNF37A, ZNF407, ZNF431, ZNF480, ZNF493, ZNF610, ZNF672, ZNF696, ZNF782, ZNF845
Column: Supplementary_Data2.xlsx-Sup_Table_Ⅱ-Unnamed_4
Caption: node degree=83; up-MMDELs, were upregulated and positively correlated with GTSE1 expression (Table SI and **SII**)  Analysis of correlated expression of mRNAs and LncRNAs

Paper: PMC10189608
